Paper: PMC5760626
Source: Rummagene, which extracts columns of genes from supplementary tables. Genes are given as human symbols even where the study used another organism, and not in the table's order.

Column: 41598_2017_Article_18519.nxml--Public_ID
Caption: identified 11 up-regulated and 7 down-regulated genes compared with healthy controls. Tables 3 and **4**  List of genes differentially expressed in KBD with DF (down-regulated genes)ID30.3675CD93NUMA1HSPA1A0.3146CLK1
Genes (18): KLRC3, CD160, CXCR4, DNAJB1, ENC1, EGR1, EIF4A2, RBM33, BZW1, NR4A2, IL6ST, SRP19, CD69, CLDND1, CSRNP1, SIK1, WIPF1, KLF3

Column: 41598_2017_Article_18519.nxml--Gene_Symbol
Genes (5): CLK1, HSPA1A, ID3, NUMA1, CD93
